Gene lists read by software from the paper's tables and supplementary files (Rummagene). Names were converted to human gene symbols, whatever the organism studied; row order is not kept.

Genes (5): C3, OR6A2, C5, C4A, C2
Column: v1.xml-Table_2-Case_C_control_I_Intervention

Paper: PMC6499677
